Paper: PMC4991763
Source: Rummagene, which extracts columns of genes from supplementary tables. Genes are given as human symbols even where the study used another organism, and not in the table's order.

Column: mmr-14-03-1957.nxml--Gene
Caption: solution (Takara Bio, Inc., Otsu, Japan), which contained 20 µM anti-sense and sense primers (**Table I**)  Primer sequences and product lengths of the genes in reverse transcription-quantitative polymerase chain reaction analysisTRAPCTSKMMP-9CTRGAPDH
Genes (5): CTSK, TRAP, GAPDH, CALCR, MMP9
